Source: Rummagene, which extracts columns of genes from supplementary tables. Genes are given as human symbols even where the study used another organism, and not in the table's order.

Genes (27): AFF4 ARFGEF1 CEBPA CEP85 CPLX2 CREBRF DENND1B ETS1 FGF11 FOXC1 GCC2 GPD2 GRIA2 GXYLT1 ITGB1 LAMP1 OSBPL3 PCDH19 PTPN21 SIX4 SLC50A1 SOCS1 STK38L STXBP6 TRAF6 ZFX ZNF629
Column: main.pdf-1-Gene_Symbol

Paper: PMC10278372
